Gene lists read by software from the paper's tables and supplementary files (Rummagene). Names were converted to human gene symbols, whatever the organism studied; row order is not kept.

Genes (5): PYCR1, ASS1, GART, DHODH, PHGDH
Column: 41586_2025_9898_MOESM1_ESM.pdf-0-ASNS

Genes (6): ASS1, PYCR1, ASNS, GART, DHODH, PHGDH
Column: 41586_2025_9898_MOESM9_ESM.xlsx-2c-gene; 41586_2025_9898_MOESM9_ESM.xlsx-2d-Unnamed_0; 41586_2025_9898_MOESM10_ESM.xlsx-3c-gene; 41586_2025_9898_MOESM10_ESM.xlsx-3d-gene_KO; 41586_2025_9898_MOESM22_ESM.xlsx-10d-MDA-MB-231; and 2 more

Genes (8): ASS1, DHODH, PYCR3, GART, ASNS, PYCR1, PHGDH, PYCR2
Column: 41586_2025_9898_MOESM12_ESM.xlsx-5a-gene; 41586_2025_9898_MOESM12_ESM.xlsx-5a-Unnamed_5; 41586_2025_9898_MOESM27_ESM.xlsx-15a-Unnamed_0; 41586_2025_9898_MOESM27_ESM.xlsx-15b-Unnamed_0

Paper: PMC12851942
